Paper: PMC6676221
Source: Rummagene, which extracts columns of genes from supplementary tables. Genes are given as human symbols even where the study used another organism, and not in the table's order.

Column: fimmu-10-01761.nxml--Marker
Caption: cell lineages and 34 monocyte markers to label PBMCs isolated from eight healthy donors (**Table 1**)  Markers to phenotype total monocytes by CyTOFCD45CD3CD19CD7CD57CD66bCD14CD16CD32CD64CD33CD68CD115CD114CD36CD163CLEC4DCLEC5ACD11bCD54CD62LSiglec10HLA-DRCD86CD43CCR1CCR2CCR5CXCR1CX3CR1CD1cCD141CD123FcεR1αCD9CD99SLANVSTM1CD15CD56DNACisplatin live/lead
Genes (31): B3GAT1 CCR1 CCR2 CCR5 CD14 CD163 CD19 CD33 CD36 CD68 CD7 CD86 CD9 CD99 CEACAM8 CLEC4D CLEC5A CSF1R CSF3R CXCR1 FCGR1A FUT4 ICAM1 IL3RA NCAM1 PTPRC SECISBP2L SELL SPN THBD VSTM1
